Paper: PMC1291396
Gene lists read by software from the paper's tables and supplementary files (Rummagene). Names were converted to human gene symbols, whatever the organism studied; row order is not kept.

Column: 1476-4598-4-38.nxml--Gene
Caption: silenced or diminished their expression due to abnormal promoter hypermethylation in cervical carcinoma (Table **2**)  Tumor suppressor genes hypermethylated in invasive cervical cancerDcR1/DcR2hTERTp73p16PTENE-cadherinAPCMGMTFANCFBRAC1hMLH1RASSF1ADAPKTSLC1FHITHIC1RARβTIMP2/TIMP3Caveolin-1ER α
Genes (11): APC, ARHGAP24, CADM1, DAPK1, FANCF, FHIT, HIC1, MGMT, MLH1, PTEN, RASSF1
